Gene lists read by software from the paper's tables and supplementary files (Rummagene). Names were converted to human gene symbols, whatever the organism studied; row order is not kept.

Genes (18): GPATCH8 H2AC25 CTR9 FAM3C CDKN1A PSMD9 CLEC5A CLIP1 ADGRL2 HOXC8 ATXN2L MTAP TFAP2A KIT RIN2 ATM HOXA5 PRKAA1
Column: 1755-8794-7-S1-S10.nxml--Gene
Caption: among top 20 ranked miRNA-mRNA interaction pairs have been reported in GBM cancer (Table **3**)  Top 20 ranked miRNA-mRNA interaction pairs (GBM)GPATCH8CLIP1CTR9HIST3H2ACDKN1A*FAM3C*PRKAA1MTAP*HOXC8TFAP2AHOXA5RIN2CLEC5APSMD9LPHN2ATXN2LKIT*ATM*

Paper: PMC4101396
